Gene lists read by software from the paper's tables and supplementary files (Rummagene). Names were converted to human gene symbols, whatever the organism studied; row order is not kept.

Genes (37): PLCB1, DNM1, IL1RAP, CAMK2A, DAPK1, GABRB3, PDGFB, GRIK2, SLC17A7, GNAO1, FN1, CXCL12, ADORA2A, HPCA, KIT, PINK1, ATP1A3, MAPT, NLGN2, NTF3, TGFB2, PALM, IGF1, STX1A, GRIA1, TH, PRKCD, KCNMA1, RGS9, TAOK1, CDH1, MEF2C, SHANK3, CHRNA7, CACNA1A, GRIN2B, CEP97
Column: BRB3-10-e01879-s008.xlsx-EnrichedGO__PFC-genes
Caption: were depicted in the barplot for the enriched GO and KEGG terms (see Table **S3**)  Table S3  Click here for additional data file

Genes (24): GABRB3, NAPB, CDK5R1, ATXN2, RTN4, DRD2, GNA13, ATP1A3, BRAF, PRKCE, PALM, DNM1, LIN7C, PRKACA, BDNF, MEIS2, DNM2, SLC17A7, SCN1B, SCN1A, CAMK2A, LRRK2, GRIA1, KCNMA1
Column: BRB3-10-e01879-s008.xlsx-EnrichedGO__Striatum-genes
Caption: were depicted in the barplot for the enriched GO and KEGG terms (see Table **S3**)  Table S3  Click here for additional data file

Genes (38): FN1, GRIN2B, ERBB3, IL1RAP, KIT, PDGFB, KCNQ2, DNM1, PRKCB, CDH1, KCNMA1, GRIA1, RGS9, TH, MAPT, STX1A, CHRNA7, TGFB2, IGF1, MEF2C, ADORA2A, SLC17A7, CAMK2A, PRKCD, GRIK2, DAPK1, LCT, CACNA1A, CXCL12, ATP1A3, SHANK3, NTF3, GNAO1, PLCB1, GABRB3, FOS, APC, TAOK1
Column: BRB3-10-e01879-s008.xlsx-EnrichedKEGG_PFC-genes
Caption: were depicted in the barplot for the enriched GO and KEGG terms (see Table **S3**)  Table S3  Click here for additional data file

Genes (17): DNM1, GABRB3, CAMK2A, CDK5R1, SCN1A, GRIA1, SCN1B, PRKCE, KCNMA1, PRKACA, BDNF, ATP1A3, DNM2, DRD2, BRAF, GNA13, SLC17A7
Column: BRB3-10-e01879-s008.xlsx-Enriched_KEEG_striatum-genes
Caption: were depicted in the barplot for the enriched GO and KEGG terms (see Table **S3**)  Table S3  Click here for additional data file

Genes (1337): TBX21, GOLM1, YPEL5, POLR3A, PPP1R7, UQCC4, FXYD5, PRKG2, GNG7, S1PR5, AUTS2, DGKB, NEU1, SMOX, SLC4A7, DCTN4, ASAP1, CDK5RAP1, SLC4A5, GRB14, PAX6, SH2B2, HMGB2, ARG2, SLN, MYO5B, MZT1, PODXL2, SP8, SH3RF2, COL11A1, GPR88, RBM3, FBRSL1, TLCD3A, UBE3A, TGM2, SCARB1, RNPS1, BAALC, SLC25A23, AKAP12, C1orf216, COL4A2, TUBB2A, GON4L, MEGF11, PTPRK, ETNK1, SEPTIN11, DPP10, PTPRE, CCKBR, PRKCD, TMEM212, TFG, TRAIP, SERBP1, FBLN1, NFE2L3, GGCT, ANKRD6, TMEM158, ETV3, EEF1A2, RBM28, SLC12A2, PM20D2, CUX1, SBSN, ADAMTS4, EPHA6, GJB2, SERTAD1, FCHO1, ACAD11, EFNA5, LZTFL1, EIF4E3, TSC22D1, PIP5K1C, MIDN, PFKP, SLC30A3, HIVEP3, ELOVL7, RAB40B, SYT2, MAP3K12, ENTPD3, SOSTDC1, ITSN1, PHLDA1, ADAMTS1, GNG12, SLC38A1, SLC35A1, MYOC, GRIN3A, TCOF1, CAMK2N1, DGKZ, EGR2, GPRIN1, PHLDB2, FN1, SLC25A44, CCT4, CABP1, TP53I11, HSPA1B, DDIT4, DHX33, SLIT3, ARL4C, PLEKHH1, ABHD8, MTM1, VASN, GPR137B, EPHA4, COBL, GALNT6, RAPGEF5, PKP2, CYB5R1, SMC4, DMP1, LPAR4, RPS6KA5, CSNK2A1, REM2, SYT7, SERPING1, TTC9B, ERI3, RYR3, NIPA1, PLCB1, KL, NAMPT, TMEM59L, DAAM1, MAGOHB, ATP13A5, THSD7A, SATB1, GATM, PBX4, PPME1, NRDC, TM6SF1, KCNAB1, SLC9A2, RASA2, TGFBI, NAPEPLD, SSPN, YWHAZ, KCNH3, NR1H2, NPR2, FCGR2B, H1-2, RREB1, PDZRN3, INTS1, WARS1, ZBTB46, MGP, PCP4, USP39, GBP6, PPP3CA, AFAP1L1, CHI3L1, JUNB, LCP1, APEH, WNT5A, TXNDC17, MARCKS, SEC24D, ARHGAP39, ENPP4, SBK1, B4GALNT1, GRM2, ZSWIM5, GMFB, SHC3, SERPINA9, CUX2, FHOD3, TAPBP, DAB2IP, CA10, DNM1, MAP1LC3A, CYFIP1, CFL2, NPAS2, HYLS1, OGFRL1, OSMR, IVNS1ABP, LGR5, OLFML3, LAMB1, PRR5L, BCL7C, RAI14, SYP, CD200, GPR22, KRCC1, NIT2, LETMD1, PAQR8, GPR83, MMP9, SPRED2, ACTN4, CPNE9, TAFA2, ERBB3, UGT8, OVOL2, TBC1D8B, TRPV2, CFH, MMRN2, PUS7L, HEATR5B, WNT10A, CBFA2T3, NHSL3, TP53BP2, ATF7IP, CALU, HHIP, SCP2, MYO1B, C1QA, DPYD, LEFTY1, GPC6, ASPH, C1orf21, SLC20A1, LMO1, FHIP1A, CXXC5, KPNA3, PRELP, GFAP, ADNP, FOXC1, SEMA5A, SLC24A2, TMEFF2, NEO1, TMEM278, GDF10, ARHGAP25, SH3D19, IGSF1, TSHZ2, DCP1B, CLSTN2, IKZF4, TMED7, DOC2B, STARD8, FKBP8, SAMD5, ARPP21, C1QL2, SRFBP1, BSN, LBP, SPA17, APC2, OGN, FOXK2, TRIM9, ANO3, TUBG2, BACH2, NDRG1, TRPC4, C2CD4C, ZFP37, CLMN, KCND2, CAMK2D, FOXP2, TIGD2, ATP2B4, DCUN1D1, NUDT12, STK35, ADAM19, MAPRE3, CALB2, GNAI2, ST8SIA3, MLEC, ARHGEF17, CNPY2, TAFA1, EPHB6, CLVS2, UBE2M, TMEM132D, CDH1, GGPS1, IER5, WARS2, PDGFD, RSKR, RGS6, TMOD3, S100A10, RBP1, SPRED1, MEF2C, EHBP1L1, NDUFV1, GPATCH8, POLE4, WDR26, DYNLRB2, LINGO1, BCCIP, HSD17B11, NFKBIZ, IGF1, PCSK1N, CHD5, SMYD4, SIX3, VAMP8, MIX23, SEPTIN4, DRD2, MTSS1, GUSB, DOCK7, SLC9A5, NISCH, NETO1, TNFAIP8, BCAS1, PTS, FBXW5, APPBP2, BHLHE22, OLFM2, PLCD3, TTYH2, ACAA2, PLXNB3, RNF39, CAMK2A, S100A9, NR4A3, BBOX1, TMEM98, CHST8, ZMIZ1, LRRC23, RPF2, FBXL2, TTC39C, SH3RF1, PINX1, HPGD, BMAL1, PIP5K1B, SLC22A6, FOS, EFHD2, LMO3, ZBTB20, EHD4, BICD2, ZNF503, FIBCD1, CEACAM1, WSCD1, SYN1, NAA40, DTWD2, GET3, PRRT3, DIO2, IYD, APLP1, PLLP, TAMALIN, SMS, CACNA2D3, CADM3, RNF13, CLDN11, MORF4L1, SEC14L5, DKKL1, NT5DC3, MGAT5B, RGS2, ADRB1, UTY, DCX, NTS, RCHY1, TLE4, LRRN1, LTK, STX3, MTMR2, CA12, C21orf91, MAPT, ARL15, NECAB3, CRLF1, ELAVL3, RLF, TAC3, SLC6A15, NFASC, SMARCA2, MAF, PDCD6IP, PPP2R1A, FAM193A, ADAMTS20, SMC2, BEAN1, MAL, DDC, GABRA5, SERINC3, HNRNPAB, NRP1, SYPL1, PCDH10, RPS9, ZNHIT1, ECEL1, BMP2K, ZNF274, PCOLCE, RABGAP1L, ZNF519, PHF1, MAMDC2, ABLIM3, HMGN2, CFL1, PDGFB, DOCK9, PRKDC, OTX2, EFNB3, UBE2I, NOS1AP, UBR1, OMD, BSG, TYRO3, C4orf54, EBF1, COMMD5, GABRA3, TRPS1, DMKN, RXRG, TH, CSDC2, LRP1, HTR2C, GABRG3, WWC1, BBX, TRIP11, GBP3, ECRG4, MAG, SEMA3E, PBX1, SDC3, HAUS2, WNK2, IPCEF1, HP1BP3, SYNPO, SYNJ2, GNG2, SCHIP1, ANLN, TSHZ1, FUS, HLA-DQB1, NEURL1, OSBPL3, NRIP3, CAMK2N2, KCNA4, CP, SLC26A7, SDCBP, ASPA, DLK1, MLF2, RAB3B, THRSP, MACROD2, CEBPB, CCN4, TIA1, ALG1, ZNRF1, SGK1, TMCC3, CRH, VIT, LMO7, SAMD12, GPR155, ING5, BCL11B, PSMC3IP, LPXN, SPINK8, ZNF804A, CXCL12, IL17D, UPF1, ZNF316, CRHR1, CA8, STX1B, BMP4, MAST1, DACH1, RASD2, CABP7, ARPC5, IGFBP4, CD109, TMEM191C, SOX4, TTC7B, PTPN9, GFRA2, SLC6A20, PRG4, GAB1, CDH9, FRMPD3, RSRC2, JUN, SERPINB1, FAM149A, IGSF21, PTGR2, RNF182, LSM1, TRIB1, VWA1, POC5, BMP7, CAMKK2, ZNF420, SLC35A3, ATAT1, RFTN1, LHX9, MAP3K8, BICC1, FNBP1L, MANEA, SLC6A17, LEPROT, MPHOSPH8, TANC1, F5, OTUD1, COL3A1, STEAP1, RIBC1, UNC5C, SLC44A1, MRC1, CBLN1, SNRPN, DNM3, MECR, EXOSC1, BCOR, DCLK1, FA2H, KIAA0513, GNB4, PRDM5, DUSP18, COL1A2, EPN1, TF, MPST, BZW1, DMWD, PRLR, SOX21, LSM14A, TAC1, NMRAL1, GARNL3, ST18, DUSP3, TLCD1, HSPB1, TECR, POLR1C, CACHD1, RASGEF1C, SAMD10, STRBP, MRPL35, MASP1, CLDN2, MYO18A, SRRM3, PRKD1, ZC3H15, TAX1BP1, S1PR3, ILDR2, SLC22A8, PDLIM5, VPS33A, NSUN7, MYL9, ST6GALNAC5, LDB2, SMPD4, TTC38, IL33, GABRB3, COL5A2, CIBAR1, SATB2, QRFPR, IPPK, BOC, FARS2, ADCY5, LRP1B, PSTPIP2, PPP1R11, SEPTIN8, PCLO, LPL, DNAJB5, NINL, PTGDS, DEPDC5, DTX3L, FLYWCH1, COL9A3, TPST1, CORO1A, OLFML1, ZNF189, KCNE2, TMEM63A, NPY, MCM6, SSBP3, SHISA3, ISL1, CCDC112, CBLN2, TBR1, CCDC28B, ZNF726, PITPNM1, RND1, GRIK5, TNFRSF11B, NUS1, CORO6, THBS3, ARHGDIA, ZYG11B, ZNF703, KIF21B, ELAPOR2, RBM39, CD38, C17orf75, ERI1, NDE1, LATS2, RWDD3, ACY1, GOLT1B, RARB, MGMT, STARD10, IFITM3, LYPLAL1, ECE1, FNBP4, KCNK3, SAMD4A, FMOD, DLGAP3, MRE11, CSHL1, TFPT, SBF2, SNTB2, UBQLN2, PCDHGA1, PLCXD2, PACSIN1, CHCHD7, RNF123, CACNG3, KCNJ6, TSC22D3, SHOX2, CACNB3, STOM, SLC66A2, TMEM74, PRDM6, ERMP1, S100A6, ASH2L, KIT, LEPR, SHISA6, PLK3, EXT1, TNRC18, EPHA7, FOXC2, PRPF6, RAB3IP, PAK6, PIK3R6, RASGRF2, CLDN5, TXNL4A, TMEM121, TRIM46, SOX18, APBA1, CIT, FXYD7, STBD1, ACTR1B, CDK5R2, PWWP3B, PIR, NAPG, PTPRT, GDPD3, IL1R1, TESK1, SLC25A24, ENPP1, R3HDM1, TPCN1, ATP13A3, RAPGEF6, PCDH20, IDO1, GSTP1, MID1, ARSG, DZIP1, PCSK2, F13A1, DLGAP4, B2M, RBM43, HRH1, FLI1, SNIP1, DOCK10, NEURL1B, GPN3, TMSB10, MYL4, BTBD17, GALNT13, ORAI2, ERMN, SMG1, PLXNA4, SYCE2, MATCAP1, KLF4, VTN, HIBCH, OLFM4, SEH1L, REEP2, KCTD4, MMUT, B3GALT1, SH3BP5, AHCY, SLC6A13, KANK2, DEPDC7, FRMD4B, TMEM106B, KALRN, PDE7B, SIPA1L3, CCDC120, GPC4, FERMT3, CAMK1, GSN, DLX1, KIF1A, DLK2, CASKIN1, BAMBI, NRXN2, KLHL2, FLOT2, GRIA1, ZNF665, VPS72, PTGER3, CITED4, WWTR1, HBA2, ABCB10, SERPINF1, FSCN1, RERG, CCNJL, PCOLCE2, TIMCC, CDH22, MUL1, TMEM215, CRABP2, SPOCK3, FGL2, LIN37, SPSB1, DVL1, CIC, LCAT, PARD3, LRRC4B, CCDC142, MT3, SCPEP1, CARHSP1, RORB, ARHGAP33, PDE10A, GDPD1, GPR37, PRKCH, ENPP2, PLEKHB1, ADORA2B, ITGB1BP1, ST8SIA6, LRRTM4, THBS4, MCM7, TMEM132A, SLC27A2, NTAQ1, SERPINH1, LY86, CHML, SLC47A1, SHMT2, MOG, EXPH5, MYRIP, COL12A1, DGKG, INHA, PRRX1, AMIGO2, OTUD7B, CLN3, SMG6, CTXN1, IGDCC4, GABRA2, PTTG1, EFEMP1, DGKE, DACT3, NET1, STOX1, LIMK1, HLA-DQA1, ELFN1, MGLL, PLS1, NMT2, SDR39U1, GGH, ATCAY, RRAS2, CTHRC1, NRCAM, CEBPD, CYP7B1, TAF7, POFUT4, GBP2, GLO1, DLST, RPGRIP1, PPM1E, SLC25A17, MYADM, SLC39A10, RASGRP2, TMX3, STMN1, CASK, PPP1R1B, EVI2A, DHX32, CCNY, DLGAP1, IL16, SH3BP4, PRKAR1B, HLA-A, FKBP5, SLC7A11, CLXN, IRGM, MAGI1, GATAD2B, LGR6, GDF3, NEFM, AGT, SLC35F3, C14orf39, VEGFC, ATP1A3, TP73, RNF19B, FOSB, CDH8, LGI1, NCOR2, GPR6, AP1S2, PTGIS, XPO5, PRR18, MYO16, METRNL, OCLN, RPP25, PLEKHG1, NAB2, TTC19, NAA38, GREB1L, THBD, KIF17, TMX4, ELAVL2, ATRNL1, CCBE1, KLF6, IL34, STAT1, ADK, CPSF3, ACTR10, LMNA, SIPA1L1, PPIH, RASD1, ADD1, OPALIN, HTR1A, PLP1, DUSP8, INPP4B, S100A8, IFI35, DRC12, PDE1B, TXNDC12, VWA5B2, SRRM2, EGR1, AEBP2, CBFA2T2, PITPNB, LPAR1, NCSTN, FBLN5, POPDC3, GPRIN3, STAC2, LYZ, EGR3, CDHR1, PNPT1, RBMS3, CDH5, DOCK11, ZNF365, BEND6, SNX21, ISLR, UQCR10, FLYWCH2, RUFY3, ZNF354A, TAF15, ZIC2, ATP11C, OGT, CXADR, PKNOX2, GRIK4, FBXO32, SCN7A, TDO2, SLC26A11, SCRG1, NAV3, LRP12, PRDX2, R3HDM2, SOCS3, LRFN2, QDPR, ATXN1, THYN1, CLP1, KIFC2, DNAJC24, RNF128, UST, GIT1, CBX6, ZWINT, RNF169, DNAAF10, ZDHHC18, GSS, FOXD1, PENK, LIN7A, KCNQ2, MAPK11, SGSM2, IGFBP6, RFX1, FHIT, FABP7, SERTAD4, SYT5, SLC31A1, B3GALT5, C5orf22, B3GNT2, FEM1C, HECTD2, TNFAIP6, NID1, NR3C2, WDR48, ARHGAP12, SCN4B, PCDH15, SMG7, KCNG2, THSD7B, KCNJ13, HSD11B1, LRRK1, RANBP3L, SLC15A2, CDYL2, C3orf80, DEGS1, FARP1, RNLS, IQGAP2, EOMES, ZFPM2, FAIM2, CDK16, NCOA7, DOCK4, ANKRD33B, DUSP14, ADAMTS3, HSD17B8, NAV2, RHOBTB3, APOBEC2, PHGDH, VGF, PPFIA4, SLC13A4, KLHDC3, UBQLN4, TMEM100, LGALS3, TOMM70, RETSAT, CA2, HS3ST4, IL17RA, MAPRE1, EIF5B, PCDH7, FILIP1, ADAM33, STK39, KCNV1, TOMM20, SLC35D3, PTP4A3, COL6A2, TTC28, GULP1, TGFA, PITPNM3, RIMS3, TGFB3, XPR1, ADCY2, RNF144B, SMPD3, MAST2, DDX19B, PROX1, WFDC2, PWWP2B, SPRED3, S100A1, BAIAP2, BHLHE40, PPP1R3E, ARC, NEXN, SLC25A18, DSP, CREG2, CPM, AQP1, GNG4, MARCHF3, COL6A1, FOLR1, FLRT1, CNP, PSD, ONECUT2, CDADC1, PHYHIP, DAZL, CPNE7, STK17B, STX1A, FASTKD3, CPD, EFHC2, SH2B3, STRAP, DSG2, PGAM2, VMA22, EHD1, PRRG1, NGDN, SCAMP2, KCNB1, TGFB2, CDK2AP1, NT5E, HIVEP1, TNNT2, FAM163A, NUP37, MCTP1, ANXA1, NECAB1, TAOK2, PDXP, PLEKHA5, CDKN1A, MYO1D, ERC2, FOXO1, NFIC, CAMK2B, KLK8, SHB, POLG, PDLIM7, SYNPO2, SMC6, ZFP36L1, SFRP1, TBX18, OLFML2B, WIPF3, TRIM59, RPH3A, PIGA, NOL4, PDE8A, ALDH1A2, CCR1, RPS6KC1, FGF12, ABCA2, CALML4, LASP1, ZNF287, CRYM, SLC38A3, LGI2, DGAT2, SPATA13, CHDH, NR4A2, TRPM3, MPZL2, RSPH1, DCC, RMI1, APC, CLIC6, PCDHB7, CDH4, ZDHHC8, UCK2, TSPAN2, SLU7, MOBP, LRATD2, TLCD3B, SPAG5, SIN3B, SLC29A4, NUDT19, SEC16B, TTR, CDT1, RECK, CRAT, SLC13A3, SLC1A1, HSPA13, ZNF830, KLHL13, SEMA4A, EPS15, DCAF7, NOSTRIN, ZNF277, SUSD2, BRI3BP, NPY2R, SLC26A4, TNNC1, BNC2, EIF4G3, NDUFAB1, LDB3, CD74, CASTOR2, KRT10, RPS6KB1, SNX6, STRN, IQGAP1, CIDEA, ACTN2, SCUBE1, TRIM66, LRP4, SNRNP200, GFRA1, LOC728392, MBP, PTPRD, PLXND1, NPTX2, BOD1L1, SEMA6A, PPP1CB, MAP3K7, HS3ST2, MLLT6, AEBP1, PPP1R16A, SNRNP40, GAS1, CRLS1, CACNA1G, CBR4, GP1BB, ALDH18A1, NPAS4, DDA1, PPP1R14A, MRPL47, HTR4, CHRDL1, CLDN22, PLCB4
Column: BRB3-10-e01879-s009.xlsx-prioritized_genes_cortex-GeneSymbol
Caption: FDR 5%<0.05, in PFC and striatum, respectively (Table 1 and Table 2 and Table **S4**)  Table S4  Click here for additional data file

Genes (664): C6orf89, PTTG1, USP7, PCOLCE2, GTF3C2, SPRED1, TSC22D3, PNPT1, RBL1, COBL, KLF5, SLC12A2, CABIN1, SORBS1, YIPF2, CHD8, AAK1, MAPK8, COG8, MIXL1, TDO2, FOXP2, WDR26, NR2E1, AKAP1, CABP1, SPIRE2, RCOR3, MGAT5B, VSTM2L, PDE4B, HOMER2, MDH1, DPP8, NCDN, TAFA1, MATN2, NR3C2, CXCL14, CITED2, NUMA1, SYNE2, RASD2, MORC3, TMEM168, KALRN, SIX3, NANOS1, RGS2, EIF2S1, FNBP4, S100A8, NFU1, MCM3, NCAPH, ADARB2, LYZ, CBLN1, ABI3BP, ACSL1, REM2, DMKN, CFP, RBM4, SCN1B, KCTD8, SOD2, DNM1, ITSN2, ENY2, SCP2, PLCXD2, ZIC1, TRIM60, APPBP2, SYT3, PSMB7, TUBGCP5, MSRB2, CORO2B, DCAKD, TAX1BP1, RICTOR, ARFGAP3, PTPRK, POT1, THSD1, ISLR, C1QL3, ARPP19, ATP1A3, RAD18, CELSR2, MEI4, CACNA2D1, RSPH3, PMEPA1, ZIC2, PRKCH, INO80, CDK14, PSME4, IRF4, CRELD2, ZNF665, CEBPD, ARID5A, PELI1, RNF112, SPOCK2, RPL17, LSM2, PPP2R5E, OSTF1, CLMN, TLR7, PFKL, DCLK3, MLF2, PDS5A, ANKRD6, RNPEPL1, EBF1, SRI, NPTX2, SEMA4A, AHCTF1, RAB27B, FBXL20, TMEM38B, ABCF1, RHOB, ZKSCAN4, RARB, MRPL19, ZC3H13, RAB3C, SEC22C, PTGER4, TMEM117, KIF5B, CHAC2, DAPK3, PRDM5, GRIA1, ATP8A1, TTC19, SAMD4B, NAA40, IGSF1, SHISA9, G2E3, RBM33, NFIX, CHIC1, SCN1A, MISO1, MKKS, GRID1, VWC2L, SAMD5, STX17, TCAP, RAD23B, IRF8, FNBP1, SUPT4H1, ADISSP, CUX2, REP15, BAZ1A, APLP1, CYP26B1, CALCOCO1, SLC20A1, GAD2, SLC7A11, TLE5, ACVR1C, PNN, SAFB2, ANGPTL7, KLHL13, TRPC6, DCX, SBF2, PDE1C, DYNLT1, LRRC28, PILRB, PRKAR2B, PPP2R1A, HIVEP3, LRRTM3, NOSIP, C4orf54, LPAR4, TMCC1, MAP3K12, WDR46, FAM13C, CARS2, TAC1, CNIH2, ITGA4, AGMAT, STK17B, FAT4, LBP, RBP4, NPAS2, PPP1R1B, CXCL17, CPLX3, FAM120A, YPEL2, PHYHIP, DNAAF9, H3C3, AP1AR, PIP5K1B, MPP2, GUF1, TRPM3, SEMA5A, PSMA1, DECR2, CAMK2A, ISL1, GDPD5, AP2A2, HHATL, ZKSCAN1, CALB1, SLC5A9, FGF10, GNG7, H2AC19, TANC1, SNRPD3, EFEMP2, ECHDC2, TRIM8, CPSF6, GPR146, ATP6V0A1, CNNM1, NPNT, RBMS3, STX3, LRRC4B, PRKAA1, SSBP3, PRDX2, NFIB, KIAA1217, MYO1B, DLK1, PIGO, ANAPC11, ANKRD13C, CCNT1, PITPNC1, FOXD1, MINAR2, HERC6, RGS20, CCNY, SMOC2, ARHGAP10, IBTK, MAP4K4, PKP2, HHIPL1, SAMD1, HEG1, LSM12, SLC9A5, MBD2, HR, AKR1B10, FUBP1, PLAAT1, PCSK2, ZNF442, KCNA5, OGT, RASGEF1C, SFSWAP, ARHGAP33, CCDC122, ATP6V0A2, COX6A2, PDK1, BZW1, RBM25, ATG13, SHISA7, HUNK, GRIK5, NUP62, IER5L, PACSIN1, DCAF7, ARID1A, LARS2, RNF217, DPP10, TCF7L2, PENK, PDE4A, GTF2IRD1, PIGU, CADM4, TRIM25, TUBGCP4, PDE4DIP, TRIM34, CNRIP1, STOX2, MCCC2, COL6A1, PPIH, BTRC, TAF1A, DPM3, DMD, MCHR1, MED14, CIBAR1, GPC4, SERINC3, GADD45B, TPX2, TLE3, MAST4, GTF2H5, HSPA8, CDKN1B, ARX, ARPC2, NECAB3, CPNE5, SYN1, HMBOX1, LGI2, PPP2R2A, SSH3, SLC8A1, GPR83, SCRT1, ISLR2, PTTG1IP, VAT1, SNUPN, CTPS2, KIF1B, ANXA13, LRP1B, CDK16, FAM199X, PDYN, PRR12, CTH, DMPK, GDPD3, SCARB2, RBP1, KDM2A, UBE2C, SHISA6, DNM2, SF3A2, C1QL2, RIC3, NRXN2, SH3BP5, CDC40, AATF, RSPO1, AP2A1, DYNLT2, SLC1A2, PDE7B, YIPF4, OLFML1, C3orf80, EPN1, ZFR, EXOSC3, CACNG4, EFHD2, ZNF787, MYCBP2, APC2, IL1RAPL2, MAZ, FST, SEPTIN6, ATP13A3, AGPAT4, FMOD, PAK5, UBE3A, CCDC61, ZNF319, AMHR2, NMD3, APOD, DENR, CCDC86, GIT2, CDHR1, IGSF3, NCS1, HBA2, ZNF281, NBEAL2, AGL, CA9, PDXK, KIRREL3, GALK1, PRKG2, MARK2, SH2D5, LCORL, ANK3, OLFM2, SPOCK3, KIFC2, NTNG1, DDR1, AMBRA1, PPP1R3D, AKR1E2, TIMM9, KDSR, SH3GLB1, SMARCD1, MAPK6, NEO1, C4B, EIF4EBP2, SBSN, BIRC6, NACC1, ADSS1, PWWP2A, CALD1, MALT1, CTXN1, FLNB, CD2AP, SLC39A10, GOLT1B, GRPR, GRK5, PDSS1, MECR, GNB4, SYNM, DOCK7, MTIF2, PRICKLE4, SPON1, PLTP, SDR39U1, MTCH2, GJB2, GPR151, GPR6, RNF146, DAZL, BTBD3, BICC1, SCHIP1, JUP, NRARP, SNRPN, MARCHF1, MAGI1, SMG7, ACTA2, LCA5, TNIK, PTGDS, QPRT, RFXANK, PCDH19, ZMYM1, PPP1R13L, EFR3A, MAPRE3, SORCS1, GSN, MEF2C, RPL24, PCF11, KANK2, TGS1, RPS4Y2, EFEMP1, ACTN1, SCRT2, TSC22D1, IFNGR2, KLK8, RFX2, XRN1, COTL1, CBLB, DLGAP3, MCAM, CLVS2, PANK3, MGP, GABRB3, MT3, PNMA2, HBEGF, PSME3, KCNJ6, SLC14A1, ACTL6B, KCNH3, DSP, CLXN, LIMK2, CYP1B1, CSDC2, DDB2, NISCH, SNX30, B3GALT1, TBC1D16, PDLIM5, TAGLN, SLC35D3, APCDD1, PEX5L, TPBG, NID1, LUM, NKX2-2, EEF1A2, SLC39A5, ABTB3, NEK2, FBXO24, CCDC117, MTHFR, HLA-A, POU3F4, SYNCRIP, CLDND1, NRIP3, S1PR2, TRMT6, ADAT2, PLEKHJ1, CIT, HERC1, TNNT2, PPP1R2, NFIC, ZEB2, COL5A2, MCM6, ARF4, AHI1, GALR1, ASS1, RNF20, DOCK4, CLTC, CCNF, MAP3K10, PITPNM2, RASD1, LIPA, RAP2B, DCN, HYDIN, SS18, HSPA13, ATF5, ADRA2A, GFAP, PBX3, TMSB10, NOC4L, UBR1, JAG1, THSD4, USP53, MYORG, HSD17B10, RASSF5, ARHGAP15, SMN1, CDC42EP3, TMCC3, ATXN2, OGFRL1, NNAT, DNM3, PPCDC, SLC26A4, PI4K2B, TMEM106C, BMPR2, ELK3, FYCO1, EPHA7, DGKB, DLX5, MLLT3, RHOF, RANBP3L, FBXO36, CFL1, FKBP8, ZNG1A, ATP2B3, NSL1, TXNL4A, TMEM38A, ATP6V0B, IFI35, NEDD4, ATN1, STON2, SCAF1, RREB1, SLC25A3, AGBL5, SFXN2, TRIM59, OTOF, RGMB, EGFL7, LRFN4, SUN1, SCT, ZBTB45, BRAF, IQGAP2, RPRD2, AHDC1, NSG2, WFS1, CCDC120, HS3ST2, MTM1, TAF15, DRD2, KIF26B, BRSK1, LZTFL1, TAOK2, PAFAH1B1, CAPN3, BMPR1A
Column: BRB3-10-e01879-s009.xlsx-prioritized_genes_striatum-GeneSymbol
Caption: FDR 5%<0.05, in PFC and striatum, respectively (Table 1 and Table 2 and Table **S4**)  Table S4  Click here for additional data file

Genes (27): HCFC1, MYB, MXI1, JUN, UBTF, BHLHE40, MAZ, ZC3H11A, TBP, CHD2, ETS1, USF2, MYC, E2F4, USF1, TCF12, MEF2A, SMC3, ELF1, RCOR1, KAT2A, SIN3A, ZMIZ1, NRF1, IRF4, CHD1, MAX
Column: BRB3-10-e01879-s012.xlsx-centrality_metrics_cortex-Label
Caption: The centrality metrics for all the nodes presented in Figure 4 are listed Table **S7**  Table S7  Click here for additional data file

Genes (29): GATA1, TBP, USF2, BHLHE40, RCOR1, JUND, UBTF, JUN, NRF1, ZMIZ1, MAZ, HCFC1, MXI1, RAD21, SMC3, TCF12, MYC, EP300, MYB, CHD2, KAT2A, SIN3A, E2F4, ETS1, USF1, MEF2A, ELF1, MAX, CHD1
Column: BRB3-10-e01879-s012.xlsx-centrality_metrics_striatum-Label
Caption: The centrality metrics for all the nodes presented in Figure 4 are listed Table **S7**  Table S7  Click here for additional data file

Paper: PMC7749619
